Gene lists read by software from the paper's tables and supplementary files (Rummagene). Names were converted to human gene symbols, whatever the organism studied; row order is not kept.

Genes (109): NOC3L, NOC4L, NEDD1, SKA3, NUP54, MAPK13, SPDL1, RTCB, CENPN, PTCD3, CDC5L, DSN1, WRAP73, UTP4, TSR1, LMO7, CENPV, NOL10, FLYWCH1, WDR3, DEPDC1, TSLIG3A, FBXL6, MORC2, CEP55, KRI1, ARHGEF10L, MAU2, PPP1R10, AFG3L2, TBC1D2, NOP2, SHCBP1, NLRX1, GNL3L, ECPAS, SLX9, SPICE1, WDR18, INTS3, NGDN, CUL4A, WDR75, WDR74, TCOF1, SDAD1, TUBAL3, KNL1, MDN1, NOP53, TEX10, NSUN2, CDK5RAP3, TPR, CSE1L, THOC6, HAUS6, NCAPH2, KIF18B, KNSTRN, PRRC2C, FRYL, RPS19BP1, UTP20, RB1CC1, NADK2, NOL11, MTARC2, CCDC127, SGO1, LRRC8D, NVL, SKA1, C8orf33, CCDC137, NUP35, LAS1L, UTP18, CCAR2, HEATR6, WDR62, DNAJC11, USP36, NUP205, NUP210, HEATR1, GLE1, CDCA2, NUP153, NUP93, NUP88, CEP290, GAS2L3, SPTY2D1, UFL1, CEP170, MIS18BP1, CENPQ, AAAS, NUP188, WDR76, URB1, HERC5, NCAPG2, NUP155, EML3, SEC13, CIP2A, FANCI
Column: pone.0031813.s016.xls-Hoja1_2-Unnamed_10
Caption: **Table S6**  Ranked list of proteins classified as “functionally unknown” by Sauer et al. (Large file). (XLS)  Click here for additional data file

Genes (5): CEP55, DTL, CEP170, FOXM1, ERCC6L
Column: pone.0031813.pdf-2-Spindle_hidden

Paper: PMC3302876
